Paper: PMC13720817
Gene lists read by software from the paper's tables and supplementary files (Rummagene). Names were converted to human gene symbols, whatever the organism studied; row order is not kept.

Column: v1.xml-Table_1-Gene
Genes (6): ATE1, BAG2, BSG, CEBPB, WBP1L, ZFAND2B

Column: mmc3.docx-1-Gene
Genes (11): ATE1, BAG2, BSG, CASP8, CEBPB, CREBBP, IHO1, IL12A, MAP3K9, PTPN11, WBP1L
